Paper: PMC10651735
Gene lists read by software from the paper's tables and supplementary files (Rummagene). Names were converted to human gene symbols, whatever the organism studied; row order is not kept.

Column: Table2.xlsx-DEGs_fc1_5___raw_p-Gene_Symbol
Caption: Click here for additional data file
Genes (56): SEPTIN1 C2CD4C EGR1 H4C3 TBC1D7-LOC100130357 CENPS-CORT TPPP3 GP1BB GCOM1 ZNF284 FAM229A GEM TFAP2E ISY1-RAB43 ZNF559-ZNF177 ZP3 ETV5 FMC1-LUC7L2 TNFRSF6B RPRML CCDC146 STC1 FMO4 HSD17B1 RBM14-RBM4 ALDH1L1 PDE4C SLC15A1 ACE ABI3BP ATF7-NPFF IL11 PIGY HOXA2 BST2 GLDN SLC9A3 FLT3LG TTC6 SPAG8 C3 RIMS2 PRKCB SYNDIG1 GAP43 TEX22 CFAP184 ZNF502 DDIT3 PCK1 ANKRD37 MAP6 RNF103-CHMP3 B3GNT4 OLIG1 H2AC17

Column: Table2.xlsx-KEGG_genes-Gene_Symbol
Caption: Click here for additional data file
Genes (30): SLC9A3 PCK1 PRKCB IL11 ZNF559-ZNF177 BST2 SLC15A1 RNF103-CHMP3 B3GNT4 SEPTIN1 EGR1 PIGY RIMS2 PDE4C DDIT3 H2AC17 TNFRSF6B H4C3 CENPS-CORT ISY1-RAB43 ETV5 ACE HSD17B1 FMO4 GP1BB ZNF284 C3 FLT3LG ALDH1L1 TBC1D7-LOC100130357

Column: Table2.xlsx-GO_genes-Gene_Symbol
Caption: Click here for additional data file
Genes (55): DDIT3 ZNF559-ZNF177 PIGY GCOM1 ABI3BP H4C3 SLC9A3 PRKCB RBM14-RBM4 ZNF502 GEM SEPTIN1 ETV5 EGR1 C2CD4C MAP6 GLDN TFAP2E TPPP3 HOXA2 CFAP184 SLC15A1 ANKRD37 ISY1-RAB43 B3GNT4 SYNDIG1 RIMS2 ACE SPAG8 ATF7-NPFF FMO4 GAP43 ZP3 OLIG1 PCK1 HSD17B1 CCDC146 TNFRSF6B C3 STC1 FLT3LG BST2 IL11 ALDH1L1 FMC1-LUC7L2 RPRML PDE4C TEX22 ZNF284 TBC1D7-LOC100130357 GP1BB H2AC17 TTC6 CENPS-CORT RNF103-CHMP3

Column: Table1.xlsx-DEGs_fc1_5___raw_p-Gene_Symbol
Caption: Click here for additional data file
Genes (616): H2BC17 SHISA2 LIN7C PABPC3 TRABD2A KCNAB3 CHRNA3 MYCN DHRS3 DNLZ LRRK1 FRAT1 LOXL2 CDKN1A H3C6 SPTB FOSB L1CAM BHLHE40 UTF1 RHOC RAB20 LDHD PDE4B RASSF4 SIDT1 TAL1 ABCC2 H2BC18 FUT1 DNAI4 PCK1 INPP5D IGSF11 TMEM86B GCOM1 AGTR1 H4C5 BSPRY ADAMTS7 TTC39B NOG CDK5R2 VCAN LZTS1 FBN3 AKAP13 SLC15A1 AMH CLSTN2 COL4A4 ZBTB2 ATF7-NPFF TENM4 EPHX2 MTUS2 AHNAK2 RHCE CCDC146 PLEKHA2 SSTR2 H2AC16 DRD4 IL17RD H3C15 LRP1 AQP4 IL17D PDZD2 HOXA2 ELFN1 CHST1 COL5A2 MT-ATP8 S1PR5 ISM1 NKX3-2 H2BC4 NEFM LSAMP PTPN14 KREMEN2 OLIG1 TMEM59L MYO15B P3H2 H4C4 CORO1A GLIS2 C11orf65 ZNF597 SPATA18 AFAP1L2 CD101 AHNAK H2AC12 NAV2 SRPX SLC26A7 SYTL5 ASTN2 JAKMIP1 BARX2 PGF STBD1 HCN4 ARMH4 FMN1 BDKRB2 ABCA1 ITPR2 RBM14-RBM4 RTN4RL1 SLC15A2 AP3B2 FMO4 LOC101060341 ST8SIA6 COL14A1 MAT2A TCAF2 NOTCH2NLB CARD6 RIMBP3 TPH1 PPFIA4 SNCAIP BHLHE41 TIGD1 MDGA1 NLRP14 NOTUM AFF2 ZSCAN5A CHRNA10 DRC8 MATN2 SPRY1 QPRT POLR1G LAYN NR4A2 PCDH1 WNT7B MICAL2 EFEMP2 MAST4 DPYSL3 PYGM ISG20 DLEC1 SGK1 ADAMTSL1 STXBP6 BEX1 MMP15 NDUFC2-KCTD14 SLC31A2 ZAP70 RPS27L BNIP3L RSPH10B2 CITED2 FAT4 ZNF559-ZNF177 SORCS2 BMP3 CHRNE NIM1K H2AC7 ELAPOR1 WSCD1 EFCAB8 ADAMTS8 AFF3 PVRIG SNAI2 SGPP2 ZBTB42 FOXO6 DAB1 PLEKHA6 SYNE3 DUSP28 ZGLP1 PLAU H2BC13 SYNDIG1 ZHX1-C8orf76 OSTN RET ITGA10 MT-ND2 TRIB2 GPC5 MT-CO3 CDHR3 OLFM2 GLIPR1L2 MT-ND4L EGR3 PFKFB1 PRR5L NGFR C3 FRAS1 BNIP3 ABI3BP UTP15 PLK5 FAXDC2 CYP27B1 CRPPA ADAMTSL3 TMEM229A GLUD2 NPTXR TSHZ2 LTB4R C2CD4C NEURL1B GCNT4 CFP SYN1 PLXNC1 TIPARP CCN1 ATP5MF-PTCD1 ZNF134 HHAT GEM EMP3 MUC19 EFCAB6 WNT6 EPS8L2 LAMA1 PARD3B PTGFR ELMO1 HEXIM1 EMX1 COL12A1 LFNG CLIP2 ANKRD20A1 PADI2 CTRL LRRC73 C22orf23 EDA2R BIK UQCRHL RASD2 HES2 GPR75 DNAH11 REELD1 C1orf116 PRR15 SLC2A4 CFAP43 FZD10 DOK3 EGFR SLC2A1 FAT3 LY6G5B ZNF395 CNKSR1 RBM3 DEPTOR PIGW TFAP2E TBC1D7-LOC100130357 ETV5 PRKCB LRRC4 DDIT4 SHANK2 ENPP5 LRRC3C SQOR VWA5B2 SULT2B1 ACTA1 C1QTNF12 GPRC5A ADGRG2 DYNLT2 KIT OTUD6B NRCAM SYNE2 ARMCX2 RPRML H3C14 TNFRSF6B AKR7L GPRIN2 SAXO2 ADGRV1 LRP2 TMEM160 GNB3 APOBEC3B EPPK1 LAT PAK1IP1 DPYSL4 ST8SIA4 H3C1 C1RL SPAG4 EOLA1 CD24 GNRH2 IER3 VPS37D SLCO5A1 SLCO2A1 ZMPSTE24 KCNH2 SERHL2 MYOM2 ACHE DRC3 PLAC8L1 COL4A3 KCNS3 DDN YPEL1 FAM194C H2AC13 NBPF10 KCNA3 SLCO6A1 PLCE1 DLK2 MT-CYB DUS4L-BCAP29 LOC107985567 CXCR4 FAM43B IL10RA ITGB3 SCN9A GRIP2 RXYLT1 ZNF596 CYSRT1 TMEM91 IFI35 MT-ND4 EGR1 WNT11 RSPH4A SOCS3 IGFBPL1 TTC6 SLC2A3 DCAF4L1 ZNF160 EDIL3 MAP6D1 NPNT SH2D3C ZNF256 GCNA PDGFA CNBD2 LOC102723996 ZNF267 LAMP3 RIMBP3C ACTA2 HES7 PPDPFL FMC1-LUC7L2 DCLK1 ATP8A2 HILPDA ACYP2 SUCLA2 APOE WNT4 GOLGA6C CATSPERE ZNF461 PMF1-BGLAP PLXNA2 TM6SF1 ANKRD37 CLDN1 FLT3LG ITIH5 SHISA7 KCNA2 EGLN3 LRRC26 MAFF CFAP184 SLIT3 FREM1 DHRS2 LOX STON1 SYT12 CFAP96 OLFML2B ZNF594 ALDOC BAIAP2L2 H1-3 CATSPER2 ICAM3 ZBED6 EPHA6 HOXA13 SLC4A5 CENPS-CORT SLC8A1 RASL10A PPP1R3G TEX19 TUBA8 EPHB3 FAM229A RMDN2 SDHAF4 FASTKD3 ADRA1B ZNF587B VLDLR SYT9 CIART TPTEP2-CSNK1E PFKFB4 ATP6V1C2 RAB38 EBLN2 TAS2R4 TMEM220 ANKRD36C G0S2 SPTSSB GPATCH4 GPR35 TNFSF9 CRACR2B TLL2 ZNF487 GLI3 FA2H STARD4 MCTP1 ACTRT3 MT-CO1 POM121L2 NAGPA SPEF1 P4HA1 SNAI1 TRNP1 ZBTB16 MT-ND1 MMP2 RASAL1 METTL24 SYNDIG1L TLR5 NPC1L1 ARFGEF3 TMEM200A KCNK13 FOSL2 FRMPD1 GDF15 WNT3A PPP2R2C SMTNL2 GAS6 GCNT2 ANKLE1 MEGF11 PRR5-ARHGAP8 KCNH3 GDPD3 MT-ATP6 TMEM267 CTSK CERKL MSS51 ITGA9 LAMA2 ENTREP1 STC1 ATF5 ATAD3C SLC4A8 PRR22 BTG2 ZP3 GDAP1L1 ADAMTS15 NBPF20 NBPF14 H1-4 ICOSLG NTNG2 TYW1B FRMD1 TSSK6 CYS1 C11orf96 CAPG CSRNP1 ZNF829 LRRC75A TAS2R5 APOBEC3H IGSF9B H4C3 ANXA1 GAS7 RAPGEFL1 ALDH3A1 LRRC39 DDX60 ARL4AP5 POFUT4 ADRB2 MYH3 LHX2 RYR2 ADM5 LYG1 TMEM178A EFNA3 VASN HLA-DPB1 KRTAP19-1 ZNF425 TCEAL3 LIAT1 SLC12A4 RNF180 SLC2A12 BST2 EMILIN2 CCDC30 ISY1-RAB43 DCDC1 TEN1 SLC9A3 HTR1D PIK3IP1 CCDC13 TJP3 KCNN3 NEK11 H2BC15 ENO2 IRF6 RIMKLA GBE1 HYLS1 RSPO2 VAMP1 TRIM7 CXCL3 ZNF235 PTGER2 SP4 GPD1 CDKN1C ANKRD18A RIMBP3B H3C2 FMNL1 KIAA1549L CYP1B1 H4C14 GLI1 C9orf152 GPR50 SLC10A4 CRYBG2 RAB43 H4C8 COL23A1 EGFLAM CYP1A1 IDNK HS3ST5 H1-2 GOLGA6B TPBGL DDIT4L GABBR2 HK2 TMEM229B CREG2 MT-CO2 CPLX1 CCDC85A FAM241A NHLH1 H4C2 DLL4 CYP2E1 RNF213 FAM131B NRN1 NACAD H2AC17

Column: Table1.xlsx-GO_genes-Gene_Symbol
Caption: Click here for additional data file
Genes (545): NPNT CNBD2 DNLZ ADGRG2 WNT4 DOK3 ATAD3C H2BC18 NRN1 CERKL FAM194C DDIT4 H2AC16 NBPF10 SORCS2 DLEC1 MEGF11 MT-ND4L CYS1 MT-ATP8 ZP3 EPPK1 SPTSSB LOX LTB4R FAT4 PCDH1 TNFRSF6B DHRS2 TCAF2 FRMPD1 ACTA1 GOLGA6B EOLA1 CFP ACHE HHAT SPAG4 C11orf65 NTNG2 KCNH3 WNT7B RXYLT1 STON1 MT-CYB ZBTB2 GLIS2 CIART CHRNA3 OLFM2 CDK5R2 FA2H H2BC17 H1-3 DPYSL4 STC1 SYNDIG1 ZNF587B TLR5 LRP1 AFF3 LAT GCNT2 CYSRT1 ISM1 DCLK1 RASSF4 ST8SIA6 RIMKLA FMC1-LUC7L2 ZSCAN5A MT-CO1 ANKRD18A IDNK CITED2 EPS8L2 CSRNP1 GAS7 CTRL UTP15 SH2D3C WNT3A SLC31A2 CORO1A H4C5 PTGFR FREM1 DLL4 LFNG ADRB2 SHANK2 FAM131B NEFM RAPGEFL1 SNAI1 RBM14-RBM4 GPD1 TBC1D7-LOC100130357 ALDH3A1 SYNE2 IGSF9B PPDPFL COL4A4 CRACR2B TMEM200A SNAI2 NLRP14 P3H2 DCAF4L1 LRRC75A ITIH5 MICAL2 EGFLAM TTC6 BAIAP2L2 H4C8 FZD10 CRYBG2 LZTS1 ACYP2 LRP2 TMEM229A FLT3LG CLIP2 ELFN1 EMP3 SLIT3 SSTR2 ABCC2 TEN1 PIK3IP1 MYO15B C1orf116 UQCRHL SYT12 VCAN LHX2 CRPPA SLC2A3 OSTN ACTRT3 PLCE1 HOXA13 CATSPERE METTL24 DLK2 BTG2 CFAP43 CNKSR1 LYG1 TMEM220 ENO2 SLC2A4 SHISA2 KCNAB3 CATSPER2 SRPX ANXA1 ITGB3 EDIL3 HTR1D TJP3 YPEL1 ANKLE1 MYCN H1-4 LAYN KREMEN2 LRRC3C KIAA1549L SLC9A3 HS3ST5 CLDN1 GCNT4 ZGLP1 MTUS2 PTGER2 IRF6 TSHZ2 CLSTN2 INPP5D BSPRY ZNF596 GPRC5A BARX2 PLK5 CFAP96 CHST1 PLEKHA2 CHRNE BNIP3L PADI2 FBN3 H2BC13 H2AC12 DYNLT2 LY6G5B ZNF559-ZNF177 RASD2 SULT2B1 COL12A1 TEX19 MATN2 ISY1-RAB43 NOG SPTB ADAMTS7 DRC8 IGSF11 SNCAIP H2AC13 FMN1 SQOR ISG20 CCN1 AGTR1 GCOM1 EFCAB8 H2AC7 PRR15 LAMA1 DNAH11 IL10RA ELAPOR1 GPR50 OLFML2B STXBP6 TMEM267 PRKCB H3C2 H3C15 RNF180 SLC15A2 STARD4 ABI3BP TNFSF9 ZNF487 MAT2A FMNL1 APOBEC3B VAMP1 SGK1 CDKN1C IL17RD DHRS3 L1CAM KCNA3 C1RL RIMBP3B H4C14 PABPC3 RPRML FMO4 LIN7C FOSB ZNF267 TPBGL GDPD3 MT-ND4 ITGA9 CYP1B1 IFI35 KCNS3 DPYSL3 LOXL2 RASL10A RSPH4A PDZD2 MAP6D1 BDKRB2 CENPS-CORT CHRNA10 HES7 MT-ATP6 PAK1IP1 SYN1 LSAMP GDAP1L1 EGLN3 EPHX2 PPP2R2C APOE TMEM86B SGPP2 ST8SIA4 BNIP3 SPRY1 ADAMTSL1 ENTREP1 DDN RSPO2 DUS4L-BCAP29 ATF7-NPFF ITGA10 DRD4 AHNAK PLXNA2 NOTCH2NLB RNF213 FRAS1 APOBEC3H PTPN14 AQP4 STBD1 POLR1G SP4 NAGPA ADAMTS8 ZMPSTE24 SLCO5A1 C22orf23 ARMCX2 BST2 SLC12A4 DRC3 CREG2 EFCAB6 RYR2 ANKRD37 GNRH2 ICAM3 LRRC73 DEPTOR PPFIA4 BHLHE40 BMP3 GBE1 IL17D ZNF256 PFKFB4 PRR5-ARHGAP8 DAB1 H4C2 CCDC85A SLC26A7 TRABD2A COL14A1 TMEM229B CPLX1 TRIB2 RASAL1 CARD6 EGFR FRAT1 TMEM91 PARD3B ALDOC PLAU KCNN3 TUBA8 MT-CO2 LDHD RMDN2 NEURL1B EGR3 CD24 SIDT1 ANKRD20A1 NPC1L1 HK2 H2BC15 S1PR5 ADGRV1 H4C3 PIGW SLCO6A1 ANKRD36C NEK11 FOXO6 AFF2 EGR1 ADM5 SLC15A1 LRRC26 GNB3 TFAP2E GOLGA6C KRTAP19-1 GPRIN2 H2BC4 QPRT FUT1 IGFBPL1 MMP2 SLC2A1 PGF ARMH4 TMEM178A GLUD2 ATF5 MDGA1 TIGD1 EMX1 AKAP13 TCEAL3 WNT11 ATP5MF-PTCD1 KCNH2 CDHR3 P4HA1 LIAT1 HCN4 ATP6V1C2 AFAP1L2 KIT GLI1 H3C6 ZBTB42 EPHA6 PRR5L ZHX1-C8orf76 MAFF ZNF425 FOSL2 KCNK13 GLI3 C2CD4C PDGFA COL4A3 ZNF160 ZAP70 ITPR2 SYT9 MT-CO3 TSSK6 TM6SF1 TENM4 SOCS3 TAS2R4 ABCA1 ZNF594 GPR75 ADAMTSL3 CYP1A1 COL5A2 POFUT4 OTUD6B GPR35 SLC2A12 SCN9A DUSP28 ADAMTS15 GPATCH4 RAB43 SERHL2 ZBED6 EDA2R LAMA2 PFKFB1 ZNF461 ELMO1 DDX60 SMTNL2 H3C1 MCTP1 FAT3 LRRC4 CFAP184 KCNA2 HLA-DPB1 WNT6 NACAD MT-ND2 ZNF829 ICOSLG PVRIG TIPARP CXCL3 C3 NRCAM RHOC SLC4A5 PMF1-BGLAP ASTN2 GPC5 CCDC13 DCDC1 ADRA1B SAXO2 CYP2E1 ZNF134 VLDLR FASTKD3 RHCE NDUFC2-KCTD14 SYNE3 GLIPR1L2 GEM JAKMIP1 PCK1 CYP27B1 PLEKHA6 H3C14 EFNA3 DNAI4 COL23A1 BHLHE41 ACTA2 FRMD1 WSCD1 NKX3-2 PDE4B TPH1 RET GCNA AMH TRIM7 H4C4 ZBTB16 ZNF235 SLC4A8 NAV2 H1-2 TAL1 MAST4 MYH3 CAPG SYTL5 AHNAK2 CXCR4 HEXIM1 SPATA18 CTSK PLXNC1 MSS51 ATP8A2 ENPP5 C1QTNF12 HYLS1 GAS6 CDKN1A REELD1 FAXDC2 SLC8A1 MT-ND1 CD101 GDF15 RIMBP3 H2AC17 NGFR TMEM59L LOC102723996 TTC39B PPP1R3G EPHB3
